Paper: PMC6769111
Source: Rummagene, which extracts columns of genes from supplementary tables. Genes are given as human symbols even where the study used another organism, and not in the table's order.

Column: Table_2.xlsx-Sheet1-Unnamed_6
Caption: shared between both affected siblings and heterozygous in the unaffected parents are shown in **Supplementary Table 2**  Click here for additional data file
Genes (12): MAP3K4, DCHS2, MICAL2, MAFA, NCOR2, KCNC3, HRNR, PRDM15, MAML2, RPL14, AGAP3, SCARF2
